Paper: PMC13764593
Source: Rummagene, which extracts columns of genes from supplementary tables. Genes are given as human symbols even where the study used another organism, and not in the table's order.

Column: v1.xml-Table_2-Target_Gene_Symbol
Genes (7): TNFAIP3 ATP11A ADM TMOD1 FMN1 MMP16 MAP3K8
